Paper: PMC11107462
Source: Rummagene, which extracts columns of genes from supplementary tables. Genes are given as human symbols even where the study used another organism, and not in the table's order.

Column: main.nxml-Table_1-Gene
Genes (14): A4GALT CPT2 FAS FOXO1 GCLC GCLM GSR HK2 PCK2 PNPLA2 PPARA SIRT1 SLC2A1 SREBF1
